Paper: PMC7270476
Source: Rummagene, which extracts columns of genes from supplementary tables. Genes are given as human symbols even where the study used another organism, and not in the table's order.

Column: main.nxml--Gene_name
Caption: the prediction model in nephrotic syndrome (area under the receiver operating characteristic curve, 0.607) (**Supplementary Table 3**)  Gene Set Analysis to Evaluate the Genetic Effect of the ACE2 Pathway on the 7 PhenotypesColorectal cancerACE2 pathwayAlbuminACEMAPK3KLK1KNG1ACE2TGFB1THOP1MAS1NLNNR3C2MRGPRDCTSA
Genes (33): ACE ACE2 AGT AGTR1 AGTR2 ANPEP ATP6AP2 BDKRB1 BDKRB2 CMA1 CPA3 CTSA CTSG CYP11B2 ENPEP KLK1 KLK2 KNG1 LNPEP MAPK1 MAPK3 MAS1 MME MRGPRD NLN NOS3 NR3C2 PRCP PREP REN TGFB1 THOP1 TMPRSS2

Column: main.nxml--Phenotypes
Genes (12): ACE ACE2 CTSA KLK1 KNG1 MAPK3 MAS1 MRGPRD NLN NR3C2 TGFB1 THOP1
